Paper: PMC8408196
Source: Rummagene, which extracts columns of genes from supplementary tables. Genes are given as human symbols even where the study used another organism, and not in the table's order.

Column: 41421_2021_318_MOESM2_ESM.xlsx-Supplementary_Table_S9-Unnamed_1
Caption: Tables S1-18
Genes (7): C11orf71, CADM1, CTSC, NNMT, RBM7, REXO2, ZBTB16

Column: 41421_2021_318_MOESM2_ESM.xlsx-Supplementary_Table_S13-Unnamed_5
Caption: Tables S1-18
Genes (16): CCL2, CCL5, CD14, CD209, FCGR2A, FGL2, ICAM3, IFNG, IL18, IL1A, IL4, MBL2, MX1, OAS1, RELB, TNF
